Paper: PMC11630588
Gene lists read by software from the paper's tables and supplementary files (Rummagene). Names were converted to human gene symbols, whatever the organism studied; row order is not kept.

Column: pone.0314655.s004.xlsx-Sheet_1_-_Condition_treated_vs-S1_Table_Differential_expression_analysis_upon_THUMPD3_depletion_compaired_to_control
Genes (450): BARX1, SIDT1, H3C10, AURKB, OLFM1, CPT1A, TNIK, UPK3B, SLCO2B1, PLCXD2, BARD1, RNF180, MYBL2, CDKN1C, DNER, CHPF, TRPM8, BTG2, LRP1B, CARD6, NTRK2, H1-10, KLF4, FAXDC2, IGFBP5, MEIOC, UGT2B7, CYP24A1, AURKA, GXYLT2, TERT, MAML2, HGF, CXXC5, SLFN5, TGFBR2, EDN2, EGF, KIF11, ITGAX, COL4A6, CDC45, MMP1, CD36, GPR27, CDCA7L, DNAH12, TNFSF15, COL14A1, TTN, NCAPH, PGM2L1, CLDN4, DMRTA1, PAK2, VEPH1, AADAC, ELAVL3, TRIM44, EMP2, UNC5CL, EGR3, SRPX, H4C4, EGLN3, ROS1, QPCT, KIAA1217, SOX4, SESN3, TBXAS1, ABCA12, ABCA10, PLCXD3, FILIP1L, FBXW10, NTRK3, LDLRAD3, KNSTRN, BST2, NCMAP, KRTAP3-1, H2AC14, H3C11, GSN, ASF1B, RTTN, CCDC85A, ANTXR2, PDZD4, DUSP10, SLC27A6, UBE2V2, CENPA, CD274, ZNF804A, KIF4A, H1-3, NECTIN4, FBN2, MMP10, CST1, SERPINA5, SYTL2, RYR2, LYPD1, FAS, H3C3, C6, DEPDC1, PXDN, TP53INP1, PSG4, CST4, DIAPH3, CDC20, H2BC26, SERINC2, RIMS4, MMP16, H2BC14, ITGA11, DDIAS, MINPP1, EPHA4, KIF15, FN1, ABCA8, IL1RAP, ITGA2B, ARG2, TP63, SUV39H1, MAFA, DHX40, ARPP21, EYS, MEST, VAMP8, SLC2A12, ARHGAP31, H2AC4, ANO3, MIS18A, KIF20A, SPOCK3, FSTL1, OSTM1, NEIL3, EEIG1, DDAH1, ACLY, INPP4B, CKS1B, NPY4R, SYTL1, TMEM92, GPX3, IGFBP1, CALCRL, DAP, SLITRK5, DNMT3B, NPBWR1, CDCA2, RASGRP3, STARD8, FUCA1, NCAPG2, H2AC13, CALY, KITLG, IFI44L, ANXA5, MPZ, EXPH5, B3GNT7, WDHD1, UGT2B15, TENT5A, ADAM12, MCAM, PSD3, SLC16A9, MAOA, FBXW10B, ALX4, LSAMP, SUSD2, BHLHE41, COMMD10, ZDHHC20, SLC41A3, CRIP2, SLC2A3, KCNE4, THUMPD3, ABCB10, SHC2, CDCA3, ANP32E, NPTX1, CAPN8, ERCC6L, SPX, STMN1, NMNAT2, SCN3A, TFPI, SLC44A5, FGL1, SLC44A3, RHOV, HS3ST3B1, PTHLH, TMEM139, GTSE1, C4BPA, H2AC16, NF2, MRPL18, ABHD4, JAM3, PCSK5, ADGRA2, GBP2, DENND4A, MGAT4C, MAD2L1, GATA3, SFT2D2, IGSF11, TSPAN8, NCKAP5, NDRG4, TBC1D4, FOSB, SYT7, CPA4, LTBP1, GFRA1, KIF26A, SLITRK6, H2AC25, SULT2B1, GSC, MLLT11, SEMA6B, ANXA10, UBE2S, PKIB, GASK1B, IGFBP4, TRIB1, LGR5, CDH9, PCDH10, CD163L1, CLCN5, RAB39A, CYB5R1, H1-0, CENPM, RTL8B, CD59, DMBT1, STX3, DKK2, LIMA1, TENM3, SLFN11, UGT2B10, FLT4, NPY4R2, HERC5, RGS2, ARC, NUF2, SLC22A1, CD82, H2BC18, LCP1, H3C12, MPZL3, LANCL3, FSTL4, DCTN5, SPC25, SLC5A11, CANX, TPPP3, H2AC21, MAN2A1, PROX1, LMBR1L, TPPP, TUB, FMNL3, CLVS1, AGTR1, TONSL, PPP1R3C, SYTL5, GEM, BICC1, HSPB8, H4C9, MAST4, MXD1, ERBB4, DUSP13B, PLXNA2, S1PR5, SMPD1, TGFBI, KLHL4, TRIP13, TRIML2, COL17A1, FIBCD1, MCM4, F5, SOCS1, KIF2C, GABARAPL1, CCNB1, PTCHD4, MAT1A, RIT1, E2F1, TMPO, COPG2, ITGA10, ATG4A, NUCKS1, SCG2, ARHGEF39, STK26, CYP3A5, LINGO1, LUM, SFRP1, PIF1, CSE1L, DYNC1I1, TRIM67, CLSPN, RFLNB, SLC26A2, PADI3, DHRS9, CBLN2, ARV1, CCNA2, CST2, KIF26B, PTMA, SLC26A9, WNT7B, PRSS3, SLC4A11, FBN1, BPNT2, CA9, SGO1, SLC9A7, PDXK, SYK, TNNT1, PAPPA, NMU, ITGA2, SKA3, TNS3, SESN1, KCNV1, TLR4, AKAP6, TMEM144, SRPX2, UGT2B11, MAP2, KLRC2, SAPCD2, HDDC2, KCNIP3, H2BC10, CREBRF, MNS1, NEU1, PCSK9, TCN1, RIMS3, CCM2L, CDH6, F2RL2, KRT19, NT5E, LMNB1, SCARA5, STC1, TUBB6, PACSIN3, SMC2, FAABTP, NUS1, CEP15, LYNX1, DPP4, DCLRE1A, CPE, H4C13, PIK3IP1, H3C13, CXCL1, CENPE, ADGRF4, SLC39A11, SEMA7A, BLM, KIF22, ITGB8, H2AC12, PLXNA4, ELOVL7, ROR2, COL3A1, GALNT5, PRRX2, SLAMF7, ADAMTS6, CLU, IL6R, SUCNR1, TNC, IL7R, TMEM86A, MAP3K15, BCHE, H1-5, TNFSF9, SLC2A14, LAMB3, GPNMB, CDKN1A, DNM3, FRY, RUNX3, DLGAP5, LIPH

Column: pone.0314655.s004.xlsx-Sheet_1_-_Condition_treated_vs-Unnamed_6
Genes (448): ANO3, KRT19, TGFBR2, SUSD2, CEP15, FAXDC2, ITGAX, SESN3, COL4A6, C6, ZNF804A, SYK, PTMA, CDCA3, SLC39A11, SCARA5, CLSPN, ADAM12, H2AC25, TONSL, KNSTRN, KLRC2, LYNX1, DMRTA1, MMP10, ITGA2B, H2BC26, SGO1, IGFBP5, UPK3B, MAD2L1, ELAVL3, DENND4A, LMNB1, PROX1, SEMA7A, NPY4R2, FLT4, BTG2, IGSF11, MINPP1, STMN1, H2BC10, EDN2, SYTL1, LIMA1, IL7R, SLC26A2, MXD1, TSPAN8, PCSK5, CLVS1, PACSIN3, PLCXD3, HDDC2, PIK3IP1, TRIB1, HSPB8, RFLNB, ABCA10, MLLT11, TRIP13, DNMT3B, COL14A1, RTL8B, PSD3, MEIOC, AKAP6, SLC26A9, ARG2, CALCRL, DPP4, TP63, SPOCK3, PDZD4, TNIK, NCAPG2, IL1RAP, TRIM44, CANX, FN1, ARPP21, CENPA, RIT1, ABCA8, TGFBI, BST2, NEU1, LGR5, TENT5A, ITGA10, PLCXD2, PPP1R3C, CA9, FGL1, ADGRF4, AADAC, CENPM, ANP32E, SPX, CCNA2, COPG2, UGT2B7, SOCS1, DHX40, GPR27, CDC45, EGF, KIF26A, S1PR5, BICC1, ROR2, RTTN, KLHL4, H3C10, MAT1A, CARD6, ERCC6L, TNC, ERBB4, NUS1, WDHD1, KCNV1, CDKN1A, SCG2, LTBP1, TUB, CPE, KIF20A, DCTN5, H2AC21, DEPDC1, TP53INP1, SLAMF7, TFPI, RGS2, SERINC2, TLR4, EGLN3, KIF4A, SPC25, MYBL2, PADI3, NT5E, SLC2A12, SLC16A9, ANTXR2, TBC1D4, IFI44L, KIF26B, H3C3, CDKN1C, TRIML2, FBXW10B, KIF22, RAB39A, STARD8, TPPP3, SHC2, H2AC4, H2AC12, BCHE, COL3A1, SLC2A3, NF2, B3GNT7, LIPH, FIBCD1, F5, BLM, ADGRA2, UGT2B15, H4C13, FBN1, DNER, SLFN5, SUCNR1, TNNT1, SRPX2, SLC5A11, SLC22A1, H2AC16, H1-0, SLC44A3, FUCA1, H2AC14, H2AC13, FAS, IGFBP1, MAN2A1, RNF180, CD59, MAP2, ARV1, PTCHD4, EXPH5, UGT2B11, RIMS4, MNS1, NPBWR1, UNC5CL, MAML2, NCAPH, RIMS3, SYT7, ATG4A, THUMPD3, PXDN, MMP1, KIF15, EYS, LYPD1, ADAMTS6, TMEM144, STK26, DLGAP5, NECTIN4, LMBR1L, MCM4, PSG4, SLC4A11, GTSE1, VEPH1, TUBB6, SERPINA5, TCN1, BPNT2, DUSP10, KRTAP3-1, LDLRAD3, SMC2, DDAH1, GPNMB, NPTX1, ZDHHC20, GASK1B, SCN3A, H2BC18, LUM, GXYLT2, TTN, ASF1B, GSC, CD36, SLCO2B1, SFT2D2, NEIL3, WNT7B, LANCL3, MAOA, OSTM1, VAMP8, SUV39H1, SRPX, PRSS3, CDH6, NCKAP5, PCDH10, NTRK2, RASGRP3, DDIAS, TMEM139, TMEM86A, FRY, CYB5R1, F2RL2, TRPM8, TMPO, AURKA, JAM3, ARHGEF39, DHRS9, PCSK9, CHPF, DAP, KIF11, DNAH12, FSTL1, GALNT5, EGR3, PLXNA2, E2F1, H3C11, RHOV, MMP16, ALX4, RUNX3, GPX3, KITLG, MPZL3, H3C13, NCMAP, SFRP1, GEM, CLCN5, KCNIP3, SLC9A7, MAFA, UGT2B10, CD274, DCLRE1A, FMNL3, TPPP, UBE2V2, STX3, TNFSF9, KIF2C, KIAA1217, ABCB10, SLITRK6, CALY, CAPN8, LINGO1, TBXAS1, ARC, CCM2L, DYNC1I1, SYTL5, ROS1, GABARAPL1, PLXNA4, CPT1A, NUF2, PTHLH, NTRK3, GSN, HERC5, EEIG1, PRRX2, CXXC5, EMP2, CENPE, MAST4, GATA3, FOSB, CBLN2, MAP3K15, CSE1L, AGTR1, COL17A1, MGAT4C, NUCKS1, SLFN11, CDCA7L, UBE2S, MEST, BARX1, CDC20, TMEM92, PGM2L1, PKIB, CREBRF, COMMD10, SLC41A3, HS3ST3B1, CXCL1, H1-10, H3C12, CCNB1, CDH9, ARHGAP31, CST1, NMNAT2, FBXW10, SLC44A5, IL6R, NDRG4, ANXA5, H2BC14, STC1, SOX4, SMPD1, PAK2, BHLHE41, SKA3, CLDN4, CCDC85A, FAABTP, KLF4, CDCA2, PIF1, SLC2A14, EPHA4, MCAM, LCP1, SULT2B1, TNFSF15, SLC27A6, DNM3, H1-3, ITGA11, DMBT1, ACLY, LRP1B, ITGA2, ITGB8, FILIP1L, TNS3, H4C4, GFRA1, CPA4, CYP24A1, NPY4R, BARD1, SIDT1, RYR2, TERT, TENM3, CD163L1, C4BPA, TRIM67, ABHD4, KCNE4, OLFM1, PDXK, QPCT, CD82, ABCA12, FSTL4, CRIP2, LSAMP, HGF, SYTL2, MRPL18, H4C9, ANXA10, INPP4B, MPZ, CKS1B, IGFBP4, SEMA6B, FBN2, LAMB3, SLITRK5, CLU, CST2, DIAPH3, ELOVL7, H1-5, CST4, PAPPA, AURKB, SESN1, MIS18A, NMU, CYP3A5, SAPCD2, GBP2

Column: pone.0314655.s005.xlsx-Sheet_1_-_THUMPD3_DS_combined_d-S2_Table_Diffeential_splicing_analysis_upon_THUMPD3_depletion_compaired_to_control
Genes (61): NDUFV3, CDH24, AKR1C4, WASHC2C, GLIPR1, XRCC4, RASGRP1, FXYD2, NBEA, HERC2, FNIP1, SLC67A1, MARCHF3, ITGA6, SRF, MCTP1, SLK, PHACTR4, PDPK1, CHML, TUFT1, CENATAC, VCAN, FBXL2, NCOR2, SNX14, TANGO2, CERS5, ZNF254, NRF1, GPR161, FN1, KRT80, DENND3, UPP1, MTA1, CSNK1E, MYO18A, KIF1B, KRR1, ANKRD36, SPHK2, CIC, TNS4, ZNF26, INAVA, PRH1, GEM, SMN2, AFDN, TUSC3, YWHAZ, FAXDC2, CCDC57, RAB2B, GPX3, CP, IKBKG, CIT, ANKS1A, PCGF3

Column: pone.0314655.s007.xlsx-Figure_4B-gene_name
Genes (29): CERS5, WASHC2C, MYO18A, GPR161, SMN2, TANGO2, ITGA6, SNX14, ANKRD36, PRH1, IKBKG, CDH24, FBXL2, ANKS1A, CIT, PHACTR4, NCOR2, FNIP1, NBEA, HERC2, AFDN, FN1, VCAN, CCDC57, NDUFV3, ZNF26, MCTP1, YWHAZ, TUSC3

Column: pone.0314655.s007.xlsx-Figure_S2E-Unnamed_0; pone.0314655.s007.xlsx-Figure_S2F-Unnamed_0; pone.0314655.s007.xlsx-Figure_S2G-Unnamed_0
Genes (1588): RANBP1, AGTR1, BRIP1, TIMP3, EMP2, NBAS, NCAPD2, CCN2, ANK1, HSPB8, CDCA2, GAB2, ST6GAL1, ANGPTL4, ATP6V1E2, CLVS1, CMPK1, PLXNA4, TLR6, CA11, CDH2, SKA3, PLAGL1, DNMT3B, TRIO, UBE4A, PRIMPOL, LYPLA2, SELENBP1, SLITRK6, CPT1A, BRCA2, IKBKG, H3C10, ANO9, SAMD11, KLHL11, STC1, GPR27, POU6F1, TRAF3IP2, ANKFN1, CARD6, ZDHHC20, AURKB, FOSB, SH2B3, ABCA10, RBP4, LRRC4B, ITGAX, PACS1, TSPAN9, SSBP2, ARAP3, INPP1, CYP24A1, BHLHE41, CAV2, SPRY2, H4C3, ZNF549, NPTXR, RAVER2, KIF3C, PTPRD, LRRC75B, MYH16, IFI6, RIMS4, RUNX3, GLB1L2, PEA15, HDAC2, KIF4A, TM4SF20, ARMC10, UBQLN1, LANCL3, SQSTM1, SH3BGRL3, DMRTA1, CKAP5, PCDHA12, GATA3, FGB, SHISA5, ZNF503, BRI3BP, UNC93B1, PDP1, SLC36A1, CBLN2, FGL1, ZMYND8, FOXA1, WBP1L, CXXC5, DMBX1, CDH1, TERT, FHL2, YAP1, MBTPS1, DKK1, ADORA1, PRUNE2, CCNA2, MARCHF4, GPAT3, SLCO5A1, SLC47A1, SHMT1, FLT4, ANXA5, RAB3D, ITGB4, CCNB3, SYP, RNF157, FGFR3, PERP, PTP4A1, MRPL19, PRODH2, RETREG1, CDH9, PBK, FGF2, ERBB3, LIMCH1, ALG2, MRPL18, SPX, SLC9A2, DCTN5, MTUS1, H4C4, BICRAL, GPX3, ELMO1, DMBT1, IL1R2, SOWAHB, B4GALT4, NSD2, PSG5, JCAD, PCDHGB4, EFNB2, KISS1, TMEM97, ALPK2, ZNF813, UBE2C, TMEM87B, APBB2, SNCG, NAV2, TRIB1, ITPA, OGDHL, SYTL2, GPC1, ROR2, RGMB, SCN1B, MAML2, PLEKHM1, ATP2B1, PBX1, ARL4C, MMAB, TPBG, DTNA, LBP, SYNGR3, SCRT1, SOBP, PRKACB, IFT81, TPX2, MIS18BP1, S100A16, MAMLD1, NCKAP5, IGSF11, ZMAT1, OCIAD2, SOX8, PSMC3IP, TAGLN, GADD45A, IER5L, MN1, ELOVL7, UGT2B15, MYOCD, KNTC1, EMP1, PAPPA, RECQL4, CRIP2, RGL1, ARHGAP18, ATOH8, CDC25C, TMEM144, SLCO2B1, MKI67, FRMD6, GFRA1, SLC23A2, HERC5, SGPP1, COL5A2, H2AC16, NTN4, CLSPN, TOP2A, TNFRSF12A, CXCL2, CYP27C1, ITGA4, CREB3L4, EMC6, SLC17A5, VANGL2, NMRK1, THUMPD3, SFMBT2, BORA, DOCK2, SLC51B, NNMT, MPZL3, LGALS1, SLC25A5, ZNF804A, ACOX1, TPPP3, SGO1, LIPH, ADH6, DYRK4, CPAP, MGAT3, HYOU1, PTPN14, TNFRSF21, ENTPD6, SMIM29, H3C11, CA9, PDZK1IP1, SNAI1, ETNK2, TES, PGM2L1, ATP1B2, SH3BP2, ARHGAP33, FBXO43, MCM9, ADGRF4, VAV1, CEP15, OLFM1, LAT2, FKBP14, CHIC1, CEACAM6, MAFB, TCN1, NF2, NMB, PROCA1, NCAPG, PROX1, MGAM, H2BC15, GJB3, HMGA1, SOWAHC, KSR2, ABHD4, DDR1, PTGER2, H4C5, C21orf58, TSPAN5, TBC1D4, ADRA1B, ZNF362, KIAA1549L, MACROH2A2, CYP4F3, DHFR, BZW2, SLC41A3, GLI1, PLAC1, KITLG, CDKN1A, SPHK1, PCED1B, F7, EGLN3, SUSD5, IRAK1, RCOR2, YIPF2, LETM2, ELOVL2, HGSNAT, CTSS, SAMD4A, TMEM98, XRCC6, STAT4, GRK5, MAP1LC3B, OSTC, SLC25A23, HSP90B1, VOPP1, KIF11, COL17A1, DBF4B, PSIP1, FMNL3, PTK2, ZYX, SLC2A13, NHLRC2, SLC4A8, ST14, EPHX2, LYPD1, ASF1B, MGAT5B, DAXX, ESPL1, FABP6, PLCXD2, AADAC, PID1, PPARGC1A, OXTR, CCDC171, EIF4G2, CDC6, VGF, LCP1, C3orf80, H2BC26, DHRS2, DKK2, TGFBI, ZNF547, LOC124909439, MYH15, CYP39A1, COL13A1, LPAR1, EPHA7, MAD2L1, FIGN, CST4, SAR1B, SLC25A40, TRAPPC6B, NINL, ITFG1, C1S, FAM171B, TACC1, ELAVL3, BICC1, RTL8C, TGFA, NRDC, GLYR1, KHDRBS2, KSR1, POLA1, TAMALIN, CLDN4, PGAP3, KCNIP3, CCNF, IGFBP1, ELK4, RELB, LMAN1, F2RL1, CPN1, ARSK, P2RY2, MDM2, NCAPG2, SGO2, CPLX2, ACTBL2, RAB39A, SOCS1, MXRA7, KRT19, C1R, NEIL3, TNFAIP3, CALCRL, SIRT2, CXCL5, STEAP2, INCENP, MYOM3, ZNF548, ATAD5, MELK, SOAT1, LHFPL2, EPB41L1, ABTB2, NCAPD3, BMPR2, ZNF185, PLXNC1, SLC35F3, TSPAN8, ZNF772, GABARAPL1, LGR5, KIF22, ESCO2, SPRYD3, SPOCK3, MPZ, SACK1D, H2AC13, KCTD16, TNIP1, CD24, BUB1, EXTL3, BRINP2, CREG2, DHX40, MPV17L, HRH1, DRP2, HMMR, NTRK3, MNS1, ISM1, PDE8B, MMD, MRPS27, SPINT2, KLF4, CSRNP1, SMPD1, SHH, HEATR5A, MMP1, INSIG1, CORO2B, SCEL, GPR37, FAM9B, CCDC102A, COL14A1, NUMA1, TNFRSF10D, H2BC3, KRTAP3-1, ASPM, ITPKC, RET, ECT2, NEK3, TBX18, XKR5, KIF5C, TRIML2, ANTXR2, RHOD, AQP3, PLCXD3, CXCL8, TMEM59, COL4A6, ADAMTS6, CALB2, VAMP8, FAM20C, WNT7A, SYT11, TNIK, CAPN8, USP9X, ZNF469, AMPD3, FGFBP1, SPARC, MAPK4, CBFB, SPC25, PDS5A, RAD54L, CHPF, RYK, TNFRSF10A, FIRRM, H2AC20, RGS4, SLC35D2, SLC9A7, CYB5R1, HK1, ANO3, PLEKHA1, EPPK1, DNM3, HES6, JAM3, SRD5A3, MAP2, GPRIN2, RGS17, OPN3, SYNJ1, CPE, PRIMA1, PANX2, FBXW2, MPHOSPH9, SPNS2, KIF14, C2orf72, IL6R, TMEM45B, ASS1, MTBP, ATP9B, HSPG2, BRK1, GGT5, CCND1, NR1H3, CDC42EP3, EPHA4, RNF180, TRPM8, EEPD1, DPF3, LRP10, H2AC21, NDRG4, MUC5AC, NHS, TENT5A, SHB, EXPH5, FXYD6, H4C13, MRPL11, FBLN1, COL28A1, VIM, ZNF229, DESI1, PTHLH, SPTLC2, SGCE, SREBF1, TASOR, TMEM151A, CYSTM1, GRIN2D, H1-2, KNSTRN, PCDH10, PCSK5, H1-0, NKD1, SYCP2, BMF, VAMP3, PKDCC, SMIM20, E2F2, MYO3B, RASD1, C1orf21, SAMD5, B3GNT5, ADAMTS7, IL32, ZNF426, GRHL3, KCNV1, TUBB4B, PNPO, EGR3, LMBR1L, HIVEP3, KCNK5, SLC48A1, AOX1, ADAM19, PLAU, IRAK2, CCDC127, ECM1, ATF3, GUK1, SMC2, GRB10, COL3A1, SMC1A, UBE2S, LHX9, SLC4A11, ZNF134, CDK17, STK26, TLR3, GXYLT2, MAPRE3, CENPF, COL4A2, PRKDC, GAS2L3, RADIL, ERBB4, HES2, TMEM37, PLEKHH2, H1-10, USH1C, ASRGL1, PTX3, ZDHHC23, H4C8, ALDH3A1, FOXA3, LIMA1, SLC5A11, CANX, PKP3, SERPINE2, CAV1, RCE1, ESRRG, RFTN1, CD22, UBE2V2, ABCC6, DLX2, H2AC14, EZH2, PHF6, MAP3K15, VAV3, DYNC1I1, KIF18B, TTC6, LYNX1, MYCT1, RRM2, PDXK, MOB3C, PDZD4, SHC4, H2BC14, CHRNA9, NDC80, PPP1R3C, H1-4, FBN1, ABCA5, SLC26A2, SHC2, SFN, EPS8L3, KIF5B, TUB, DCLK1, MASTL, ITGB3BP, CCNB1, POLE2, DEGS2, CLTRN, TMEM43, CDIP1, EPB41L4A, ACTA2, RHOV, ARHGEF39, UGT8, S100A4, PEX11A, KIFAP3, POLQ, H1-5, PLEKHB2, RRAS2, DOCK4, TGFBR1, GNG4, TFPI, PTPRR, PPP2R5B, KLHL4, DSEL, PINK1, TICRR, TM4SF18, IL1RAP, MXD3, NUDT4, CD226, CDK1, GOLGA4, PPP3CA, PHETA1, FSTL1, CTDSPL, CCDC150, MALT1, CXCL1, NMNAT2, CREB5, EXT2, TOM1L2, PCDH17, RASGRP3, CBX2, CSNK1G1, LAMB4, CST2, ITGA6, H2AC25, TOX, FGFR4, KLHL13, BTBD19, SUCNR1, NUF2, SPOCK1, FOXJ1, H2BC10, BCL2, CCDC198, CNNM4, CD79A, LACC1, CKS1B, CEP63, UBE2QL1, ARRDC2, HACL2, RHOQ, MCAM, EPHB2, GLE1, EBF4, BLM, MAN2A1, GLP2R, DYNC2I2, PLCH1, FIBCD1, RBMS2, KIAA1217, CD36, DNAAF11, RASGRP1, LIN7A, SREBF2, TCHP, KIF3B, KIF20A, ATP1A1, MITF, SFXN3, DEPDC1, CDCP1, EFNA1, RARRES1, RIMS3, ITGA2, SKIC3, RRM1, DIAPH3, LPGAT1, SRPX, LRATD1, ETS2, ROS1, BPNT2, MMP28, SLC45A4, TERF2IP, BTRC, EDN2, KIAA0930, MX1, CFD, IER3IP1, ABCC3, TONSL, CHTF18, BARX1, BDNF, C4BPB, PPFIBP1, GPR87, GLIPR1, MPRIP, SRPX2, GSTM3, PDE10A, OTUB2, FDFT1, CNN2, ARHGDIB, XRCC2, DDC, GASK1B, MARCHF2, SH2D3A, ACADL, UGT2B28, TRMT1L, PCDHGB5, CEP57L1, CHAC1, EHD1, ZPLD1, COL11A2, COL20A1, STK3, DAP, IGF2BP3, XBP1, ZNF304, DDAH1, LIPA, TMEM168, SMC4, ZNF197, CD274, SLC22A1, DUSP10, TIMELESS, IMPDH1, DGKA, KCNE4, GSN, DYNLT3, STARD8, NEFL, DENND4A, SYTL1, NT5C3A, GTSE1, POU2AF3, SULT1B1, TRIM44, RIT1, PIF1, ACAT2, NUP98, LIPG, SLC17A1, CEP78, PEAR1, GDA, NTNG2, MROH1, PNMA2, ENPP1, SREK1, SFRP1, AGMO, PTPRB, SMU1, DIO2, DAAM1, CPS1, SEC14L4, DHRS7, BUB1B, AP3S1, CYBRD1, OR5AU1, PGAP6, MAP2K3, CACNB4, CACNG4, INSYN2B, TNFSF15, KIF26A, FUCA1, LMNB1, GBP1, FURIN, MAP7D3, LONRF3, SERINC3, HELZ, SLAMF7, KCTD11, MBD2, UGT2B11, H3C13, SRBD1, MYLK, FDXR, MUC16, CLDN1, NPBWR1, DDIAS, RGS7, RGS2, SPAG5, H2BC18, SLC44A3, PALM, CDCA7L, ABCB11, C12orf75, SHCBP1, FBXL13, MSX2, CCN3, LPAR6, CMTM8, FMNL1, STIL, AKAP6, CST1, LAMC2, SOX9, ACER2, PSD3, ABCA12, CCNG1, MCOLN2, MRS2, SLC7A7, CUL4B, PDE4D, SYNE2, MAFA, TMEM109, CDC42BPG, IGFBP4, DNAH12, KLHDC7A, CCDC85A, STMN1, SIDT1, ATG4A, SEPTIN11, NPR1, C3, PAX9, TMPO, FAM110B, C1orf105, FBXO48, ZNF585B, CERS6, LRATD2, AVEN, SLC16A9, TMEM156, PSG3, ZHX3, SCG2, SHISA4, SOX4, ANKRD46, MTMR4, SVOPL, CALY, NPY4R, PACSIN3, PLD5, TSHZ1, ABHD12, CUL5, H3C12, UNC5CL, TNFSF9, LCN2, TLR4, GABRQ, LRPAP1, CPNE1, DNER, PPP1R1C, LSAMP, SYTL5, NEFM, SVIP, CIT, DHCR24, FGA, PPIG, TP63, TGFBR2, CAPN2, SH3KBP1, DNMBP, ITGA1, SEMA4G, ELF3, CHST14, FAM20B, OSR1, C4BPA, FLVCR2, PAPSS2, ALG10, TCP11L1, NBDY, SEC24A, DRD1, PADI3, MINDY2, RNASE1, RAB40B, SCN8A, CNRIP1, CAPNS1, ZNF506, ANKRD1, IL7R, KLB, PPP1R18, TMEM86A, ST6GAL2, MIS18A, LMBR1, ABCG1, PPP1R15A, ARHGAP31, CHST13, GADD45G, CLDN2, COMMD4, NOL10, LAMB3, STK38L, IGFBP3, PSG4, HR, PMAIP1, RERG, TRPM2, MYH10, TMEM192, AKR1C2, PPM1K, SNAP25, GPR157, CENPU, HELZ2, EVA1C, DNAJB2, IL33R, NIBAN1, ACLY, BMP1, TIGAR, CIP2A, PTCHD4, STT3B, KLHL28, SLC16A12, RP2, FRMD5, FBXW10, RAI14, TMEM171, IFT172, NT5E, C3orf52, ELOVL6, SQLE, PTK7, NYAP2, PLK3, ALOX5AP, CLIP4, MXD1, LXN, NHERF4, SBDS, GOLT1A, NEU1, NT5DC3, LRP3, MFGE8, DYNC2H1, TMC7, SLC44A2, NOS1, FAABTP, SYK, NCMAP, KIF23, STAC, FILIP1L, ZNF543, DNAJC13, S100A3, SERINC2, GJA1, ARSJ, DTX2, ATG9B, EGF, LGALS3, DDB2, DDX3Y, TMEM92, PODXL, BCAS1, EEIG1, ASB4, MAP7, CDH6, P4HA3, FLNC, CPD, SACK1B, PIM2, VIP, HUNK, OSTM1, STAM2, NEDD1, RSRC1, ZNF641, EREG, PC, RASGEF1B, SLC14A1, DOP1A, IFI44L, HPGD, LMNB2, TRIP13, MYO10, EEF2K, PXDC1, GBP2, ZMAT3, CRTC3, LGALS2, EDEM3, SLC36A4, LY9, DPYSL5, MAPRE2, BAAT, SHFL, ARL14, S1PR5, SLC12A8, H2AC12, KPNA2, SCARA5, CEACAM7, CPA4, PPP1R16B, PTPRJ, EME1, KNL1, ACACA, EDAR, TTK, ZMYND11, H1-3, PLA2G4C, NOG, EYS, USP1, HDDC2, ADGRA2, INSIG2, SVEP1, AURKA, CDC20, HAUS6, HLA-DMB, CORO1C, NEURL1B, SLC25A13, CD70, ATAD2, PLEKHG4B, AK7, VSTM2L, CORO2A, FADS1, NPY4R2, ATP6V1G1, MBNL1, DENND6A, MBTPS2, TRIM67, SERPINB7, CENPA, CD55, MLLT11, BARD1, B3GALT2, PDLIM7, FBLN5, NEK2, PROC, GALNT9, GPNMB, EIF2S3, NR5A2, CA12, TPRG1L, SACK1A, SLC4A4, H2BC4, ITGA11, PARD6B, ERFE, PRNP, CDKN1C, PRSS3, MMP10, DUSP6, CDKN1B, NEURL3, EGR1, TMEM220, KAZALD1, SELENOW, PHEX, HIRIP3, CERK, TRNP1, TTYH3, ACTN2, PDE3B, BEST3, RRM2B, EXOC3L4, RTTN, FAM120C, CAP2, PKIB, B3GALT5, ZNF776, PLEK2, STARD9, INPP4B, TUBB6, ANXA10, SYT7, ARHGAP11A, ADAMTS12, H4C9, ONECUT2, GIPR, GALNT14, CEBPD, TLE2, DAPK1, CHPF2, KDM7A, LGALS3BP, RAB3B, SPRY4, SEMA7A, SMAD2, TBXAS1, PXDN, NT5C2, ULBP2, CSF1, TMEM139, CHL1, EHHADH, CYP3A5, HPCAL1, IGFBP5, ADCY5, TMEM135, STC2, PHLDA2, ZNF32, HASPIN, DLGAP5, ARID3A, ABCA1, ST3GAL5, TOR1AIP2, NEB, CCL2, ZNF704, SUSD2, LDLRAD3, CD151, ALDH1A3, KIFC1, ERC1, FRK, CD163L1, TESC, RDH10, MYO1A, PDGFC, KIF12, ZNF880, TRABD2A, FBXW10B, IQGAP3, KLRC2, UGT2B7, ANLN, NECTIN4, TNS3, PGPEP1, TMEM150A, AK4, NCAPH, PLXNA2, UPK1B, ANO5, DEPDC1B, FOSL1, ZFP36L1, SLC35B4, CDCA3, DPYSL4, EXO1, TTR, CCDC18, DST, MGLL, PAK2, COMMD10, ARPP21, PLEC, MINPP1, CAB39, PTMA, AP1S2, CSE1L, SLC38A12, GEM, PCSK6, KCTD15, SNAI2, FGG, ITGA10, HAS2, TIMP4, ABLIM1, PCSK9, VRK2, HSP90AA1, BST2, SLITRK5, RTN4, TBC1D19, DDX39A, ZNF28, FANCD2, ARRB2, BTG2, PKD1L2, RND3, UGT2B10, HNF4G, NUCKS1, LRIG1, ABCB10, TENM3, VLDLR, CENPM, C1orf116, SLPI, SCD, SLC2A14, VDR, PXN, PHLDA1, RNF19A, SESN1, FBXW7, ERCC6L, STX12, RCN2, LONRF1, ITGA5, UBE2L6, DLL4, CLCN5, RILP, IL1R1, SMURF2, CMTM3, F5, NUS1, SULT2B1, MOCS2, CENPE, ZNF761, TP53INP1, CD46, CEP85L, MYO15B, NPTX1, RUNX1, CDC45, VAT1, H3C2, EFR3B, CCNB2, MCM4, CENPI, SLC1A1, ALX4, HHIPL2, H3C3, CWC27, HBEGF, ACSL3, PDGFB, NPNT, ATL2, TTC19, DPP4, UPK3B, ELL2, FADS2, SLC23A1, SAPCD2, EPHB6, CCT6B, PDK3, CNTNAP2, PDCD1LG2, DMAC2, FAIM2, KIF26B, RNF11, PSG8, CHAF1A, FKBP7, ANKS4B, LANCL1, OCLN, TNC, MRPS7, POU3F1, KRT6A, RPS6KA4, RFX5, FAS, CCHCR1, SLIT2, B4GALT6, MYBL2, RAB17, CROT, SFT2D2, BAZ1B, RBM17, STRADB, ME3, FAM219A, SLC2A12, H2AC6, BAIAP2, LOC102724428, ALS2CL, KIF2C, RAMAC, IGF2, ST3GAL1, ANP32E, H2BC6, HSPA2, STN1, H2AC4, SERTAD1, CCM2L, PCTP, ITGB8, ZNF264, SEMA6B, KIF15, EVA1A, FRAT1, QPCT, ZNF83, NRXN3, H2AC11, EMC10, F3, TMBIM1, SLFN11, TMEM158, DCLRE1A, H2AX, ARC, SLC2A3, CD59, IFT38, NEMP2, ELANE, NDC1, WDHD1, NDFIP1, MAST4, CCDC71L, GFPT2, BBC3, MMP16, STX3, NOTCH3, GPRC5B, E2F1, DHRS9, RGS16, FUT8, ZNF805, MOSPD1, KRT80, PADI2, YRDC, PSG2, STEAP1, ABLIM3, ZWINT, MED24, RTL8B, USP22, AXL, PDLIM5, FLRT2, TNNT1, SLC30A7, KCTD3, CD82, CDS1, FBLIM1, PIK3IP1, AEN, ADRB2, ARV1, FAXDC2, FAM149A, KBTBD11, FEN1, SPINT1, COPG2, MBNL2, RAB30, S100P, LYST, PLSCR4, ACHE, RIMS2, ADGRL1, EVA1B, JUN, RFC4, LTBP1, NUAK1, FAM107B, GALNT5

Column: pone.0314655.s007.xlsx-Figure_S3A-gene_name
Genes (33): SLC67A1, TUFT1, RASGRP1, CHML, AKR1C4, SLK, CCDC57, KRT80, TANGO2, SPHK2, KRR1, UPP1, GLIPR1, FAXDC2, SRF, MTA1, PCGF3, CP, DENND3, RAB2B, IKBKG, ZNF26, CSNK1E, CERS5, TNS4, MARCHF3, GPX3, ZNF254, NRF1, CIC, KIF1B, MYO18A, PDPK1

Column: pone.0314655.s007.xlsx-Figure_S3C-gene_name
Genes (8): TANGO2, CCDC57, PHACTR4, GEM, NCOR2, IKBKG, CENATAC, INAVA
